Paper: PMC5514762
Gene lists read by software from the paper's tables and supplementary files (Rummagene). Names were converted to human gene symbols, whatever the organism studied; row order is not kept.

Column: pnas.201706711.nxml--Eq
Caption: ref. 32; mathematical definitions and interpretations of all studied network properties are given in **Table S1**  List of studied (edge) properties of actin and Golgi flow networks—S7S8S9S10S18S19S20S21S11S12S13S14S15S16S17S23S24S25S26S27S28
Genes (14): RPS13, RPS15, RPS16, RPS17, RPS18, RPS19, RPS20, RPS21, RPS23, RPS24, RPS25, RPS26, RPS27, RPS28
